Paper: PMC7940983
Source: Rummagene, which extracts columns of genes from supplementary tables. Genes are given as human symbols even where the study used another organism, and not in the table's order.

Column: main.nxml--Gene
Caption: ACACAACACBALDH1A3ALDH2ALDH3A2ALDH7A1GAPDHPCCA
Genes (8): ACACA, ACACB, ALDH1A3, ALDH2, ALDH3A2, ALDH7A1, GAPDH, PCCA
